Gene lists read by software from the paper's tables and supplementary files (Rummagene). Names were converted to human gene symbols, whatever the organism studied; row order is not kept.

Genes (6): NEIL3, EXO1, RAD52, FANCL, NEIL2, XRCC1
Column: bjc2016411x4.docx-0-Unnamed_0
Caption: Click here for additional data file

Genes (8): TDG, PARP1, ERCC8, ENDOV, XRCC3, APLF, RAD51B, XPC
Column: bjc2016411x5.docx-0-Unnamed_0
Caption: Click here for additional data file

Paper: PMC5243995
